Paper: PMC6500140
Gene lists read by software from the paper's tables and supplementary files (Rummagene). Names were converted to human gene symbols, whatever the organism studied; row order is not kept.

Column: pnas.1820813116.sd01.xlsx-Sheet1-Gene_Name
Genes (9): PPARG, TPMT, PTEN, MAPK1, TPK1, CALM1, UBE2I, CALM2, SUMO1

Column: pnas.1820813116.sd03.xlsx-Sheet1-GeneName
Genes (102): ME2, CA6, ANXA5, HBA2, MAP2K2, MIF, TYMS, CA3, CDK4, CHEK1, PLG, FDPS, HDAC1, SLC6A4, PYGL, F2, CA7, PTGS2, FKBP1A, AGTR1, ALB, PKM, HBB, DHODH, LTA4H, AMY2A, ITGA2B, PKLR, NT5C2, EGFR, PRPS1, CYP17A1, CHKB, CASP1, SERPINC1, PIK3CD, BRAF, RXRA, PDE5A, CSNK1A1, ITGB3, DPP4, PTPN1, DHFR, MAPK14, CHRM2, ADA, GLS, HDAC8, PDE4D, ITGAL, REN, FBP1, PANK3, BCHE, PPARG, PYGM, DPEP1, C5, VDR, ABL2, DDC, CCR5, SRC, APEX1, ACHE, CRBN, CA14, CDK2, COMT, DCK, AMD1, AR, GCK, MAP2K1, CA2, MME, MAPK8, XDH, PDE9A, CDK6, CASP7, PDE4B, TTR, CDC34, HDAC4, HDAC3, ITGAV, CA4, PDE10A, KIF11, CA1, MAOB, CSNK2A1, MAOA, IMPDH2, MTOR, CYP19A1, PDK2, PDPK1, UGDH, PRMT3
